Paper: PMC11941955
Source: Rummagene, which extracts columns of genes from supplementary tables. Genes are given as human symbols even where the study used another organism, and not in the table's order.

Column: ijms-26-02555.nxml-Table_4-Genotype
Genes (5): BAG6, C6orf47, CLIC1, GPANK1, PRB3
